Paper: PMC6425657
Gene lists read by software from the paper's tables and supplementary files (Rummagene). Names were converted to human gene symbols, whatever the organism studied; row order is not kept.

Column: 12984_2019_Article_513.nxml--participant
Caption: We studied **1**  Participant detailsdominantC1C2C3C4C5C6C7C8C9T1T2T3T4T5T6T7
Genes (10): C2, C3, C4A, C5, C6, C7, C9, CD1A, CD4, SLC25A5
